Paper: PMC11647610 (part 1 of 3)
Source: Rummagene, which extracts columns of genes from supplementary tables. Genes are given as human symbols even where the study used another organism, and not in the table's order.

Column: mmc1.pdf-6-PSMD9; mmc5.pdf-204-PSMD9
Genes (23): PSMA1, PSMA2, PSMA3, PSMA4, PSMA5, PSMA7, PSMB2, PSMB4, PSMB6, PSMB7, PSMB8, PSMC1, PSMC2, PSMC3, PSMC4, PSMC5, PSMD1, PSMD10, PSMD12, PSMD13, PSMD14, PSMD4, PSMD7

Column: mmc1.pdf-6-TUBB4A; mmc5.pdf-204-TUBB4A
Genes (17): TUBA1A, TUBA1B, TUBA1C, TUBA4A, TUBB, TUBB2A, TUBB3, TUBB4B, TUBB6, TUBB8, TUBD1, TUBE1, TUBG1, TUBG2, TUBGCP2, TUBGCP4, TUBGCP5

Column: mmc1.pdf-6-MRPS17; mmc5.pdf-204-MRPS17
Genes (25): MRPL1, MRPL16, MRPL17, MRPL19, MRPL20, MRPL21, MRPL22, MRPL28, MRPL30, MRPL36, MRPL39, MRPL41, MRPL44, MRPL47, MRPL52, MRPL54, MRPL55, MRPS14, MRPS18A, MRPS21, MRPS26, MRPS31, MRPS33, MRPS34, MRPS6

Column: mmc1.pdf-6-NDUFAF3; mmc5.pdf-204-NDUFAF3
Genes (25): COXFA4L2, NDUFA12, NDUFA13, NDUFA3, NDUFA5, NDUFA6, NDUFA9, NDUFAB1, NDUFAF1, NDUFAF5, NDUFAF6, NDUFB1, NDUFB11, NDUFB2, NDUFB4, NDUFB5, NDUFB7, NDUFB8, NDUFC2, NDUFS2, NDUFS3, NDUFS6, NDUFS7, NDUFV1, NDUFV3

Column: mmc2.xlsx-Table_S3A-Table_S3A_Differentially_expressed_genes_between_high_AC112_AC230_and_base_AC1P_293F_AAV_producer_cell_lines_before_transfection
Genes (719): ABCB6, ABCC6, ABHD1, ABHD13, ABHD8, ABLIM1, ACSS3, ACVR1C, ACVRL1, ADAMTS20, ADAMTS7, ADD2, ADSS1, AGA, AGMAT, AKR7A2, ALDH1A3, ALDH1L2, ALDH4A1, ALG1, ALG3, AMIGO1, ANAPC11, ANO4, ANOS1, APC2, APH1B, APOBEC3B, APOBEC3C, APOBEC3F, APOBEC3G, ARG2, ARHGDIA, ARHGEF10L, ARHGEF5, ARHGEF9, ARL10, ARMC3, ARMCX2, ARMCX3, ARMCX4, ARMCX6, ARPC4, ARSA, ARSB, ASAH2, ASAH2B, ASAP3, ATAD3A, ATL3, ATOSB, ATP2A3, ATP6V1C1, AURKAIP1, B4GALT6, B9D1, BACE2, BCAM, BCAT2, BCHE, BEX1, BEX2, BEX3, BHLHE40, BID, BLVRB, BMP2, BMP3, BRSK2, BTBD1, BTNL9, C14orf39, C1GALT1C1L, C1QTNF1, C1orf56, C3orf62, C6orf132, CACNA1C, CAMK4, CAMKK1, CAMKV, CAP2, CAPZB, CARMIL3, CARS2, CASP8, CASP9, CCDC125, CCDC142, CCND1, CCT3, CD24, CD3G, CDC16, CDC42, CDH1, CDH23, CDH3, CDK11B, CDK5, CDO1, CENPI, CENPX, CEP70, CEP85, CFAP263, CGB2, CHRD, CHRM3, CHST15, CHST9, CIB2, CITED4, CLCN7, CLCNKB, CLGN, CLIC2, CNPPD1, CNPY2, CNST, CNTFR, CNTNAP1, COL16A1, COL17A1, COL18A1, COL21A1, COL4A5, COL4A6, COL5A2, COL9A3, COLEC12, CPLANE2, CPLX1, CPT1A, CPT1C, CPT2, CREB3L4, CREG2, CRTAP, CRYBG1, CRYZL1, CSF1R, CSNK1D, CST3, CSTB, CTBS, CTF1, CTNNBIP1, CTNS, CTPS2, CUL4A, CXCL16, CXCR4, DACH2, DARS2, DCHS2, DCPS, DCUN1D2, DCXR, DDAH1, DDIT4L, DDX60L, DECR1, DEDD2, DENND3, DEPP1, DFFA, DIAPH2, DIP2A, DIS3, DLG3, DLGAP1, DLK2, DMD, DNAH14, DNAJB6, DNAJC3, DOCK5, DPM3, DRAXIN, DTNA, DUSP4, ECHDC2, ECM1, EDNRB, EEF1AKMT2, EGR2, ELAVL2, ELFN1, ENPP2, EPCAM, EPDR1, EPHB1, EPHX2, EPPK1, ERAP2, ERCC5, ERCC6, ERG, ERRFI1, F8, FADS2, FAHD2A, FAHD2B, FAM178B, FAM199X, FAM221A, FAM78B, FANCD2, FANCF, FASN, FBLN7, FBXO32, FGFBP3, FGFR1, FGFR2, FGFR3, FHAD1, FN3K, FNIP1, FOXD4L3, FOXD4L6, FOXF1, FOXO6, FRK, FRRS1L, FUOM, GAA, GAB3, GABPB2, GABRB1, GADD45A, GAL, GALE, GALNT10, GALNTL6, GAREM1, GATA3, GATM, GFRA2, GHR, GJA5, GLA, GLDC, GLI1, GLIS1, GNB1, GORAB, GPR146, GPR156, GPRASP2, GRAMD2B, GREB1, GRID1, GRM8, GSAP, GSDME, GSPT2, GSTM4, GSTO2, HACL2, HAPSTR2, HDDC3, HEMK2, HERC6, HES2, HES4, HIF3A, HLA-C, HMGA2, HMGCL, HMOX1, HNF4G, HOXC10, HRAS, HRK, HSF2BP, HSP90AA1, HSPA2, HSPA4L, HSPB8, HUWE1, HYAL3, ICA1, ICAM5, ICOSLG, ID2, IDH2, IFI27L2, IFI6, IFRD2, IGFBP7, IGFBPL1, IL17RE, IL20RA, IL2RG, IL32, IL6ST, IMPACT, ING1, IQANK1, IQGAP1, IRF1, IRF6, IRS2, IRS4, ISM1, ITGB2, ITPKA, ITPKB, ITPRIPL1, JAGN1, JAM2, KCNAB3, KCNB1, KCNB2, KCNJ2, KCNK5, KCNQ2, KCNQ5, KDM1A, KIAA0513, KLF11, KLF15, KLF6, KLHL14, KLHL27, KLHL36, KLHL9, KNDC1, KRT17, KYAT3, LACC1, LAMA3, LAMP1, LAPTM4B, LBX1, LDLRAD3, LDLRAP1, LGALS3, LGR5, LIMCH1, LITAF, LMO7, LMOD1, LNX1, LONRF3, LRRC1, LRRC32, LRRC34, LRRC36, LTBR, MAD2L2, MAGED1, MAMLD1, MAN1C1, MAN2B1, MAOB, MAP3K14, MAP3K15, MAP3K6, MAP4, MAPDA, MAPK13, MATK, MCIDAS, MCM3AP, MCM9, MCOLN1, MCRIP1, MCTP2, MEIOC, MESP1, MFAP2, MFSD1, MGMT, MGST1, MIB1, MICA, MID1, MIXL1, MLH3, MNT, MOAP1, MOCOS, MORC4, MORF4L2, MT-ND2, MT1X, MTG1, MTHFR, MTNR1A, MTOR, MYCBP2, MYCN, MYD88, MYH14, MYLIP, NAGPA, NANOS1, NAP1L2, NAXD, NAXE, NBPF3, NDRG1, NDUFV3, NECTIN3, NFKBIA, NHSL3, NIPSNAP3A, NKX1-2, NLRX1, NME5, NMI, NOC2L, NPIPB6, NPIPB7, NPIPB8, NPIPB9, NR2E1, NRARP, NRBP2, NREP, NTF3, NTMT2, NUP62CL, NXPH4, OAS3, OCA2, OCIAD2, OPRD1, OPTN, OSR1, OTUD5, OTX2, OXCT1, PAFAH2, PAMR1, PAQR6, PARK7, PARP14, PAX6, PCDHGB5, PCDHGC3, PCID2, PCSK1N, PCYT1B, PDE10A, PDPN, PDXK, PER3, PEX11G, PEX6, PGD, PGM2L1, PGPEP1, PHACTR1, PHF11, PHYHD1, PIBF1, PIEZO2, PIK3CD, PIK3R6, PLA2G4A, PLEKHA2, PLEKHG4B, PLEKHN1, PLIN2, PLPP1, PLTP, PNP, PNPLA4, PNRC2, POF1B, POGLUT2, POU4F1, POU6F1, PPEF1, PPL, PPM1M, PPP1R3B, PPP1R3C, PRDM2, PRKCD, PRPF40B, PRPS1, PRR29, PRR5, PRR7, PRRX1, PRTFDC1, PSMD10, PTDSS1, PTDSS2, PTGIS, PTGR1, PTH1R, PTP4A3, PWWP3B, QDPR, RAB11FIP2, RAB20, RAB24, RAB3B, RAB3IL1, RAB9B, RABGAP1, RADX, RANBP9, RAPGEF6, RASL10B, RASSF1, RASSF4, RBM24, RBM43, RBP7, RELB, RERG, RFT1, RHOF, RIMS2, RIOK3, RIOX1, RIPK1, RIPPLY2, RIPPLY3, RNF144B, RNF207, RNF213, RPL39L, RPS6KA1, RPS6KA6, RRP1, RRP1B, RRS1, RTL9, SAT1, SCD5, SECISBP2, SEMA3G, SEPTIN6, SERPINB6, SERPINH1, SHISA3, SHLD3, SHOX2, SIAE, SIK1, SLC15A1, SLC16A6, SLC19A1, SLC1A3, SLC24A4, SLC25A29, SLC25A4, SLC27A2, SLC27A3, SLC27A5, SLC38A1, SLC38A10, SLC38A9, SLC39A1, SLC39A14, SLC45A4, SLC50A1, SLC5A12, SLC60A2, SLC61A1, SLC9A3, SLCO4A1, SLFN5, SLIT2, SMC3, SMIM14, SMIM3, SMKR1, SMYD3, SNCB, SNED1, SOCS3, SORBS2, SOWAHB, SOX11, SOX9, SP140L, SPANXN3, SPATC1L, SPHK1, SPIN3, SPINK7, SPOCK1, SPTBN4, SQOR, SRM, SRP9, SSU72, ST14, ST6GALNAC2, STAC, STC1, STMN1, STPG1, STS, STXBP5L, SYTL4, TAC1, TATDN2, TCEAL1, TCEAL4, TCEAL7, TCEAL8, TCEAL9, TCF7L2, TCIM, TDRD7, TEX264, TEX30, TFB2M, TGFBR3L, THBD, THOC6, TIGAR, TLE5, TM9SF2, TMCO4, TMEM120A, TMEM150C, TMEM158, TMEM170B, TMEM171, TMEM185A, TMEM255A, TMEM45A, TMEM54, TMEM63A, TMEM67, TMPPE, TMSB15B, TMSB15C, TMSB4X, TNFAIP3, TNFRSF12A, TNFRSF9, TNXB, TOB1, TP53I3, TPGS2, TPP1, TPP2, TRABD2A, TRAM1, TRAPPC11, TRIB2, TRIM13, TRIM23, TRMT2B, TRPC6, TSC22D3, TSPYL2, TST, TTC17, TTC39A, TUBB4A, U2AF1, UAP1L1, UBAC2, UBE2G2, UBXN8, ULK2, UPF3A, USP11, USP18, USP28, USP48, UTP14A, VAMP3, VDR, VPS13D, WBP1L, WDR72, WDTC1, WHR1, WNK2, WNT10B, WNT3A, XDH, YBEY, YPEL1, ZBTB2, ZBTB24, ZCCHC18, ZIC1, ZIC2, ZIC5, ZMIZ1, ZMYM5, ZNF100, ZNF112, ZNF117, ZNF12, ZNF136, ZNF141, ZNF219, ZNF232, ZNF275, ZNF280A, ZNF296, ZNF33B, ZNF408, ZNF416, ZNF43, ZNF469, ZNF514, ZNF551, ZNF586, ZNF587B, ZNF692, ZNF737, ZNF738

Column: mmc2.xlsx-Table_S3B-Table_S3B_Differentially_expressed_genes_between_high_AC112_AC230_and_base_AC1P_293F_AAV_producer_cell_lines_at_24_hours_after_transfection
Genes (921): AAK1, AARS1, ABCF1, ABHD13, ABHD8, ACAD10, ACHE, ACSBG1, ACSS1, ACSS3, ACTB, ACTBL2, ACTG1, ACVR1C, ACY1, ADAM12, ADAM22, ADAM8, ADAMTS13, ADAMTS16, ADAMTS2, ADAMTS20, ADAMTS7, ADARB2, ADD2, ADD3, ADPRM, AGA, AGMAT, AIP, AKAP5, AKR7A2, ALDH1L2, ALPK3, AMIGO1, ANK3, ANKLE1, ANKMY1, ANKRA2, ANOS1, ANXA2R, AP1G1, AP3M2, APH1B, APOBEC3B, APOBEC3C, APOBEC3F, AQP3, ARG2, ARGLU1, ARHGAP19, ARHGEF10L, ARHGEF2, ARHGEF3, ARHGEF35, ARHGEF37, ARHGEF5, ARHGEF7, ARID3B, ARL10, ARMCX2, ARMCX3, ARMCX4, ARMCX5, ARSL, ASAH2, ASAH2B, ASAP3, ASPRV1, ASXL3, ATAD3A, ATAD3B, ATG16L2, ATP1B2, ATP2A1, ATP5IF1, ATP5MC2, ATP6V0D1, ATRNL1, AURKAIP1, BACE2, BASP1, BCAM, BCAR1, BCHE, BCL9L, BEAN1, BEND5, BEX1, BEX2, BEX3, BFSP1, BICC1, BIN1, BIVM, BLOC1S1, BMPER, BOLA2-SMG1P6, BRSK1, BRSK2, BSN, BTNL9, C14orf39, C1GALT1C1L, C1QL4, C21orf58, C21orf91, C5, C6orf132, CACNA1B, CACNA1C, CALHM5, CAMK1, CAMKV, CAMLG, CAP2, CAPZB, CARF, CASP10, CASP8, CCBE1, CCDC125, CCDC136, CCDC154, CCDC69, CCN1, CCND1, CCNE1, CCT3, CD24, CD3G, CDC42, CDCP1, CDH23, CDK10, CDK11B, CDK5, CDO1, CEACAM19, CENPH, CENPI, CENPK, CEP162, CEP70, CFAP418, CGA, CGREF1, CHD1L, CHGA, CHMP6, CHST15, CITED2, CITED4, CLGN, CLIC2, CLIP3, CLMP, CLSPN, CLTC, CLYBL, CNN1, CNTFR, COL17A1, COL18A1, COL4A5, COL4A6, COL5A2, COL9A3, COLQ, COQ10A, CORO1A, CPAP, CPLX1, CPT1A, CPTP, CREB3L4, CRELD1, CRTAP, CRYBG1, CRYZL1, CSF1R, CSNK1D, CSRP1, CSTB, CSTF2, CTAGE15, CTAGE6, CTAGE9, CTF1, CTPS2, CTSZ, CUL4A, CYB561, CYP3A5, CYP4X1, DACH1, DACH2, DAZAP2, DCDC1, DCDC2, DCHS2, DCUN1D2, DDAH1, DDB2, DDIT4, DDIT4L, DDX60L, DEAF1, DHCR24, DHDDS, DHRS3, DHX16, DHX34, DIAPH2, DIP2A, DIS3, DLG3, DLX5, DMD, DNAH1, DNAH3, DOCK1, DOCK8, DOCK9, DPY19L3, DRAM2, DRAXIN, DSC1, DSC3, DUSP10, DYNC2I2, E2F2, ECHDC2, EDNRB, EEF1AKMT2, EGFL8, EGLN3, EGR2, EIF3F, EIF4A3, EIF4EBP3, ELFN1, ELOA, ENAH, ENO1, ENO3, ENPP2, EOMES, EPCAM, EPDR1, EPHB1, EPM2AIP1, EPPK1, ERCC5, ERICH1, ERRFI1, EXO5, EXOC2, EZH2, F3, FAAH, FADS2, FAM199X, FAM216A, FAM221A, FAM228B, FANCD2, FANCF, FARP1, FASN, FASTK, FBLIM1, FBXO42, FBXO6, FCHO2, FGD3, FGFR3, FHAD1, FHIT, FLAD1, FLNC, FLRT3, FN1, FN3K, FOS, FOXA3, FOXF1, FOXO6, FRK, FRRS1L, FSTL3, FTL, GAA, GAB3, GADD45A, GALE, GALNTL6, GAREM1, GATA3, GATA6, GATD3, GDPD3, GHR, GLA, GLI4, GLIPR1, GLIS1, GLIS3, GNB1, GNL3, GNPTG, GOLGA8A, GOLGA8B, GPAT3, GPN2, GPR146, GPR19, GPR22, GPR85, GPRASP2, GPRC5C, GPS1, GRAMD2B, GREB1, GRID1, GRINA, GSPT2, GSTM4, GSTO1, GSTO2, H1-0, H1-2, H2AC6, H2BC11, H2BC12, H2BC12L, H2BC26, H2BC5, H2BC8, H3C10, H4C8, HACL2, HAGHL, HAPSTR2, HBB, HCCS, HDDC3, HEMK2, HES2, HEXIM1, HEYL, HIF1A, HIF1AN, HLA-C, HMGA2, HMGCS1, HMOX1, HOXC10, HRK, HSP90AA1, HSPA2, HSPA5, HSPA6, HSPB8, HUWE1, HYAL3, ICA1, ICAM2, ICAM4, ICAM5, ICOSLG, ID2, IER3, IFI27L2, IFI6, IFIT2, IFNGR2, IGFBP7, IGFBPL1, IGSF10, IKBKB, IL11, IL13RA2, IL17RE, IL20RA, IL2RG, IL32, IMPACT, ING1, INHBA, INHBE, IPCEF1, IPO5, IQGAP1, IRF1, IRF4, IRF6, IRS4, ISM1, ISYNA1, ITPKA, ITPKB, JAG1, JAGN1, JAM2, JARID2, JMJD7-PLA2G4B, KANK3, KCNAB3, KCNB2, KCNH2, KCNK13, KCNK15, KCNT2, KDM1A, KDM5B, KIAA0513, KIAA1671, KIF1B, KLF6, KLHL9, KLK7, KRT17, LAMA3, LAPTM4B, LDLRAD4, LDLRAP1, LENG1, LETMD1, LGALS3, LHPP, LIF, LIMCH1, LIME1, LITAF, LMO7, LMOD1, LRRC1, LRRC34, LSS, LTBR, LURAP1L, LUZP1, LXN, LY6K, LYSMD1, LZTS1, MAD2L2, MAGED1, MAGEH1, MAN1C1, MAOB, MAP1A, MAP7D1, MAP7D2, MAPK13, MAPRE2, MATK, MCIDAS, MCTP2, ME1, MED27, MEIOC, MESP1, MESP2, MFAP2, MFN2, MGAT3, MGST1, MID1, MID2, MIXL1, MLH3, MLLT11, MMP12, MOB3C, MOCOS, MORC4, MORF4L2, MRPL20, MRPS27, MT-ATP6, MT-ATP8, MT-CO2, MT-CYB, MT-ND4, MT-ND5, MT1F, MTG1, MTHFR, MTOR, MUC1, MYCBP2, MYD88, MYH14, MYNN, MYO15B, MYOF, NADSYN1, NAIP, NANOS1, NAXD, NAXE, NBPF1, NBPF3, NCBP2AS2, NDST4, NDUFV3, NEBL, NEDD9, NEFH, NEXN, NFKB2, NHSL3, NID1, NKAIN1, NLRC5, NME5, NMI, NMRAL1, NOC2L, NOMO2, NOVA1, NPC1, NPIPB6, NPIPB7, NPIPB8, NPIPB9, NPLOC4, NPM3, NR2E1, NRARP, NREP, NRP1, NRXN1, NTAQ1, NTF3, NUDC, NUTM2A, NUTM2D, OAS3, OBI1, OCIAD2, OGDH, OLFML2A, OPTN, OSGEPL1, OTUD5, OTX2, OXCT1, PACSIN1, PALLD, PALS1, PAMR1, PAN2, PAQR4, PARD6A, PARK7, PARP14, PAXBP1, PCCA, PCDH17, PCDH9, PCDHA10, PCDHA11, PCDHB4, PCDHGB5, PCDHGC3, PCID2, PCSK1N, PCYT1B, PCYT2, PDCD4, PDGFRB, PDIA2, PDPN, PDXK, PGAP4, PGD, PGGHG, PGM2L1, PHACTR1, PHYHD1, PIEZO2, PIF1, PIK3AP1, PIK3CD, PIK3R3, PIK3R6, PINK1, PKM, PKNOX2, PLA2G6, PLAC1, PLEKHA2, PLEKHG4B, PLIN2, PLPP1, PLPPR3, PLTP, PNPLA4, PNPLA7, POF1B, POFUT2, POU4F1, PPEF1, PPL, PPM1M, PPP1R3C, PPP1R3D, PRDM13, PRDM15, PRDM2, PRDM6, PRKAB2, PRKCD, PRMT2, PRR29, PRR5L, PRR7, PRRC2A, PRRT2, PRSS23, PRTFDC1, PRXL2A, PSD, PSMD7, PTCD2, PTGER4, PTGIS, PTGR1, PTPRH, PYCR3, PYGB, QDPR, QTRT1, RAB20, RAB3B, RAB3C, RAB9B, RAD54B, RADX, RANBP9, RASA4, RASA4B, RASGEF1C, RASL10B, RASSF1, RBM17, RBM24, RBM26, RBM42, RBM43, RBM5, RBMS3, RBP7, RCAN2, RELB, REPIN1, RERG, RETREG1, RFX5, RIGI, RIMS2, RIOX1, RIPK1, RIPOR1, RIPPLY2, RIPPLY3, RMC1, RNF138, RNF182, RNF227, ROCK1, RPL10A, RPL29, RPL35A, RPL3L, RPP25, RPS14, RPS15A, RPS18, RPS3A, RPS6KA1, RPS6KA6, RRP1, RTKN, RYR1, S1PR3, SACK1H, SCD5, SCRN1, SEMA3A, SEMA3D, SEPTIN6, SERPINB6, SERPINB9, SERPINH1, SERTAD1, SGPP2, SHISA3, SHISA8, SHLD3, SHOX2, SHROOM2, SHROOM4, SIAE, SIK1, SIM1, SINHCAF, SLC16A2, SLC17A9, SLC24A4, SLC25A10, SLC25A33, SLC25A37, SLC25A4, SLC25A53, SLC27A2, SLC29A4, SLC2A14, SLC2A3, SLC2A8, SLC30A10, SLC38A10, SLC39A4, SLC39A6, SLC45A3, SLC9A1, SLC9D1, SLCO1A2, SLCO4A1, SLCO4C1, SLF2, SLIT2, SLITRK3, SMAGP, SMIM1, SMIM11, SMIM3, SMYD3, SNAP25, SNCB, SNED1, SNX10, SOCS3, SORBS2, SOX11, SP140L, SPAG7, SPANXN3, SPATC1L, SPINK5, SPOCK1, SPRY2, SQLE, SQOR, SRD5A1, SRM, SS18, SSU72, SSX2IP, ST8SIA5, STC1, STK24, STMN1, STMND1, STOM, STPG1, STRBP, STXBP5L, SUSD1, SYN2, SYNC, SYNGR3, SYNJ2, SYT3, SYT7, SYTL5, TAC1, TAPBP, TBC1D4, TBXT, TCAP, TCEAL1, TCEAL2, TCEAL4, TCEAL7, TCEAL8, TCEAL9, TCF7L1, TDRD7, TENM3, TEX30, TFB2M, TFCP2L1, TFE3, TGFBI, THAP8, THBS2, THEMIS2, THOC2, THOC6, TIMP2, TIPE3, TIPIN, TLE5, TLR6, TMCC2, TMCO4, TMCO6, TMEM101, TMEM120A, TMEM154, TMEM158, TMEM170B, TMEM171, TMEM184A, TMEM242, TMEM254, TMEM44, TMEM63A, TMEM63C, TMEM67, TMSB15B, TMSB15C, TMSB4X, TMUB1, TNFRSF12A, TNIK, TNXB, TP53I11, TP53I3, TPGS2, TPP2, TPPP3, TRABD2A, TRERF1, TRIB2, TRIM16, TRIM22, TRIM26, TRIM7, TRMT11, TRPC6, TRPM2, TRPV1, TSLP, TSPAN10, TSPYL2, TSTD2, TTC17, TTC39A, TUBA4A, TXLNB, UAP1L1, UBA7, UBAC2, UBE2G2, UBE2J2, UBE4B, UBR4, UCHL3, UCP2, UGGT2, ULBP2, ULK2, UPF3A, USP11, USP18, USP2, USP28, USP44, USP48, VCL, VGLL3, VGLL4, VMA21, VPS13D, WDR4, WDR72, WDTC1, WNK2, WNT10B, XDH, XK, YBEY, ZBBX, ZBTB17, ZBTB38, ZBTB7B, ZC2HC1C, ZCCHC12, ZDHHC11, ZFP82, ZIK1, ZMYND10, ZNF117, ZNF141, ZNF185, ZNF215, ZNF219, ZNF24, ZNF280A, ZNF287, ZNF33B, ZNF43, ZNF449, ZNF462, ZNF503, ZNF580, ZNF597, ZNF692, ZNF706, ZNF707, ZNF737, ZNF738, ZNF814, ZNG1A, ZNG1B, ZYX

Column: mmc2.xlsx-Table_S3C-Table_S3C_Differentially_expressed_genes_between_high_AC112_AC230_and_base_AC1P_293F_AAV_producer_cell_lines_at_72_hours_after_transfection
Genes (959): AARS1, ABCA1, ABCC2, ABCC6, ABCG4, ABHD1, ABHD13, ABHD8, ACOT7, ACSL4, ACSS1, ACSS3, ACTB, ACTG1, ACVRL1, ACY1, ADAM8, ADAM9, ADAMTS1, ADAMTS2, ADPRM, ADRB1, AGA, AGMAT, AHCTF1, AHNAK2, AKR7A2, AKT1, ALDH1A3, ALDH1L2, ALDH4A1, ALG5, ALPL, AMH, AMIGO1, AMOT, AMPH, ANAPC11, ANKLE1, ANKRA2, ANKRD10, ANKRD33B, ANO1, ANO9, ANOS1, AP2A1, APBB3, APH1B, APOBEC3B, APOBEC3C, APOBEC3F, ARG2, ARGLU1, ARHGDIA, ARHGEF10L, ARHGEF5, ARHGEF7, ARHGEF9, ARL10, ARMCX2, ARMCX3, ARMCX4, ARMCX5, ARPC4, ARSA, ASAH2, ASAH2B, ASAP3, ASPRV1, ASXL3, ATAD3A, ATF5, ATG9B, ATL3, ATOSB, ATP5IF1, ATP5PO, ATP6V1C1, AURKAIP1, B4GALT6, BACE2, BARHL2, BBLN, BCAM, BCAR1, BCAT2, BCHE, BEX1, BEX2, BEX3, BEX4, BFSP1, BID, BIN1, BLVRB, BMP2, BPHL, BRD8, BSN, BTNL9, C14orf39, C19orf81, C1QL4, C21orf91, C3orf62, C5, C6orf132, CACNA1C, CACNG7, CAMK4, CAMKV, CAP2, CAPZB, CARF, CASP8, CASP9, CBLN1, CBR3, CCDC125, CCDC150, CCDC154, CCDC51, CCDC69, CCN1, CCND1, CCNE1, CD24, CD3G, CDC16, CDC42, CDCA7L, CDH23, CDH3, CDK11B, CDK16, CDK5, CDO1, CENPI, CENPK, CENPS, CENPX, CEP44, CEP70, CEP72, CEP85, CERS4, CFAP418, CFAP70, CGA, CGREF1, CHGA, CHMP6, CHST15, CIB2, CITED2, CITED4, CLIC1, CLIC2, CLIC5, CLIP3, CLK4, CLMP, CLN5, CNIH2, CNN1, CNST, CNTNAP1, COCH, COL11A2, COL17A1, COL18A1, COL21A1, COL23A1, COL4A5, COL4A6, COL5A2, COL7A1, COL8A2, CORO2A, COTL1, CPLANE2, CPT1A, CPT1C, CPT2, CPTP, CRAT, CREB3L4, CRTAP, CRYBG1, CRYZL1, CSF1R, CSNK1D, CSRP1, CST3, CSTB, CTBS, CTH, CTNNBIP1, CTNS, CTPS2, CUL4A, CYB561, CYRIA, DACH1, DACH2, DACT3, DARS2, DCHS2, DCLRE1A, DCP1A, DCPS, DCUN1D2, DCXR, DDAH1, DDIT4, DDIT4L, DDX60L, DENND3, DEPDC1B, DEPP1, DGCR6, DGCR6L, DHDDS, DHODH, DHRS11, DHTKD1, DHX34, DIAPH2, DIP2A, DLG3, DLGAP1, DMD, DNAH1, DNAJC3, DOC2B, DOCK1, DOCK9, DPF1, DPM3, DRAM2, DRAXIN, DTNA, DUS1L, DUSP10, DUSP4, DYNC2I2, ECHDC2, ECI2, EDNRB, EEF1AKMT2, EFNA3, EFNA4, EGLN3, EGR1, EGR2, EIF4G3, ELAVL2, ELFN1, EMC8, ENO1, ENO3, ENPP2, EPCAM, EPDR1, EPHB1, EPHX2, EPPK1, ERCC5, ERCC6, ERG, ERRFI1, ESAM, ETFB, EXOC2, FADS2, FAH, FAM13A, FAM199X, FAM221A, FANCD2, FANCF, FASN, FASTK, FBLIM1, FBLN7, FBXO2, FBXO32, FCGRT, FCHO1, FER, FGD1, FGFR2, FHAD1, FHOD1, FLAD1, FLNC, FLOT1, FLOT2, FLRT3, FMN2, FMOD, FN1, FNDC5, FOXA3, FOXF1, FOXO6, FRK, FRMPD3, FRRS1L, FTH1, FTL, FUCA1, FUOM, FUT9, GAA, GADD45A, GAL, GALE, GALNT12, GALNTL6, GAREM1, GATA3, GDI2, GHR, GJA5, GLA, GLB1L3, GLIS1, GLIS3, GMDS, GNB1, GNL1, GOLGA8A, GOLGA8B, GORAB, GOT2, GPR156, GPR157, GPR19, GPRASP2, GPRC5C, GPS1, GRAMD2B, GREB1, GRID1, GRIP2, GRTP1, GSAP, GSDME, GSPT2, GSTM4, GSTO2, GZF1, H2BC8, H3C14, H3C15, H3C6, H4C8, HAPSTR2, HDDC3, HEMK2, HES2, HES4, HIF1AN, HLA-C, HLA-E, HMGA2, HMGCL, HMOX1, HOXC10, HRK, HSBP1L1, HSD17B6, HSDL1, HSF2BP, HSPA13, HSPA2, HSPB8, HUWE1, ICA1, ICMT, ICOSLG, ID2, IDH2, IFI27L2, IFI6, IFITM2, IFNAR1, IGFBP5, IGFBPL1, IKBIP, IKZF3, IKZF5, IL11, IL15RA, IL17RE, IL2RG, IL32, IL6ST, ILDR2, IMPACT, ING1, IPO5, IQANK1, IQGAP1, IRF1, IRF6, IRS4, ISM1, ITGB4, ITPKA, ITPKB, ITPRIPL1, JAGN1, JAM2, KANK3, KANK4, KAZALD1, KCNAB3, KCNB1, KCNB2, KCNC3, KCNJ8, KCNQ2, KCNT2, KDELR3, KDM1A, KIAA2013, KITLG, KLF15, KLF6, KLHL36, KLHL9, KPNA6, KRT17, LACTB2, LAMA3, LAMA4, LAMP1, LAPTM4B, LBX1, LDLRAP1, LEMD3, LETMD1, LGALS3, LGALS3BP, LIG4, LIMCH1, LIME1, LITAF, LMO7, LMOD1, LNX1, LPAR5, LRIG3, LRRC34, LRRC61, LSM10, LTAP1, LTBR, LURAP1L, LUZP2, LXN, LYPLA2, LYSMD1, LZTS3, MACF1, MAD2L2, MAGED1, MAN1C1, MAOB, MAP1A, MAP3K1, MAP3K15, MAP3K6, MAP3K9, MAPK13, MAPK4, MAPRE2, MARCHF2, MARCKSL1, MATK, MCM3AP, MCM9, MCOLN1, MCRIP1, MCTP2, MEIOC, MESP1, METTL25B, MFAP2, MFAP3, MFSD1, MGLL, MGST1, MIB1, MID1, MIXL1, MLH3, MLLT11, MMP11, MMP24OS, MOCOS, MORC4, MORF4L2, MORN3, MOSMO, MRPS27, MTG1, MTHFR, MTOR, MTREX, MTX1, MUC19, MVD, MYBPC2, MYCBP2, MYD88, MYH14, MYH3, MYNN, MYOF, NAIP, NANOS1, NAP1L2, NAT14, NAXD, NAXE, NBPF3, NCR3LG1, NDRG1, NDUFB8, NDUFV3, NEXN, NFKB1, NFKB2, NFKBIA, NHSL3, NID1, NKX2-1, NLRC5, NME5, NMI, NOC2L, NPEPL1, NPIPB6, NPIPB7, NPIPB8, NPIPB9, NPLOC4, NPRL3, NPTX2, NQO1, NQO2, NR2E1, NRARP, NRGN, NRSN2, NSA2, NTAQ1, NTF3, NUDC, NUP88, NUP93, OAS3, OBI1, OCIAD2, OGDH, OLFML2A, OSGIN1, OTUD5, OTX2, OXCT1, PADI2, PAFAH1B3, PALS1, PAMR1, PAQR4, PAQR8, PARK7, PARP1, PARP14, PAX6, PAXBP1, PCDH17, PCDH9, PCDHA10, PCDHGB5, PCDHGC3, PCID2, PCSK1N, PCYT1B, PCYT2, PDE10A, PDE4B, PDIA2, PDPN, PDZD8, PENK, PGD, PGM2L1, PGPEP1, PHACTR1, PHF11, PHLDA1, PHYHD1, PIEZO2, PIF1, PIK3CD, PIK3R3, PIK3R6, PINK1, PIR, PITPNM2, PKIB, PLA2G4A, PLA2G4C, PLA2G6, PLD3, PLEKHA2, PLEKHG4B, PLK2, PLOD1, PLPP1, PLPP7, PLTP, PNPLA4, PNRC2, POF1B, POFUT2, POGLUT2, POU4F1, PPEF1, PPP1R11, PPP1R18, PPP1R3D, PRDM15, PRDM2, PRDM6, PRKCD, PRPS1, PRR29, PRR5L, PRRC2A, PRRT2, PRRX1, PRTFDC1, PRUNE2, PSMD10, PTCD2, PTGER4, PTGIS, PTGR1, PTP4A3, PTPRR, PTRH1, PUSL1, PWWP3B, PXDC1, PYCR3, PYGB, QDPR, RAB3B, RAB9B, RABAC1, RAD54B, RADX, RANBP9, RAPGEFL1, RASL10B, RASSF1, RBM24, RBM43, RBM5, RBMS3, RBP7, RCAN2, RCAN3, REEP6, RELB, RESF1, RFT1, RFX5, RGS3, RICTOR, RIOX1, RIPK1, RIPOR1, RIPOR2, RIPPLY3, RMC1, RMDN2, RND2, RNF125, RNF138, RNF182, RNF213, RPL29, RPL39L, RPP25, RPS26, RPS3A, RPS6KA1, RPS6KA6, RRAS, RRP1, RRP1B, SACK1H, SALL4, SAMD14, SCD5, SCG3, SCIN, SCN4A, SDF4, SECISBP2, SELENOW, SEMA3A, SEPTIN6, SEPTIN9, SERF1A, SERF1B, SERINC2, SERPINB1, SERPINB6, SERPINH1, SFXN3, SH2D4A, SH3BGRL3, SHC1, SHD, SHISA3, SHLD3, SHOX2, SIAE, SIM1, SINHCAF, SIRAL2, SLC12A8, SLC16A13, SLC16A2, SLC17A9, SLC25A1, SLC25A10, SLC25A29, SLC25A33, SLC25A4, SLC25A53, SLC27A2, SLC27A5, SLC29A4, SLC2A10, SLC2A13, SLC2A3, SLC30A5, SLC33A2, SLC35D4, SLC38A1, SLC38A10, SLC38A9, SLC39A1, SLC39A14, SLC45A4, SLC50A1, SLC52A2, SLC5A12, SLC6A15, SLC6A8, SLC9A1, SLC9A3, SLC9D1, SLCO4A1, SLFN5, SLIT2, SMAGP, SMC3, SMIM14, SMIM3, SMYD3, SNX10, SNX32, SOCS3, SORBS1, SORBS2, SORCS1, SOX11, SP140L, SPANXN3, SPINK5, SPINK7, SPINT1, SPRY2, SPTB, SPTBN4, SREK1IP1, SRM, SRP9, SRRM1, SSU72, ST14, ST6GALNAC2, STC1, STK32A, STMN1, STMND1, STPG1, STRA6, STS, STXBP5L, SYTL4, TAC1, TAPBP, TATDN2, TBC1D16, TBC1D30, TBC1D4, TBX2, TBXT, TCEAL1, TCEAL4, TCEAL7, TCEAL8, TCEAL9, TCIM, TDRD7, TEDC1, TENM3, TENT5B, TET1, TEX30, TFB2M, TFRC, TGM1, THBD, THEMIS2, TIMM10B, TIMM8A, TIMP2, TJP2, TLE5, TM9SF2, TMBIM4, TMCO4, TMEM170B, TMEM179, TMEM181, TMEM198, TMEM52, TMEM54, TMEM63A, TMEM63C, TMEM67, TMEM68, TMSB15B, TMSB15C, TMSB4X, TMUB1, TNF, TNFAIP3, TNFRSF12A, TNXB, TP53I3, TPGS2, TPP2, TRAF1, TRANK1, TRAPPC9, TRDN, TRERF1, TRIB2, TRIM23, TRIM26, TRIM27, TRIM62, TRMT2B, TRPC6, TRPM2, TRPV1, TSC22D3, TSLP, TSPYL2, TST, TTC17, TTC33, TTC39A, TUBB, TUBB2A, TUBB4A, TUBB8B, TUNAR, UAP1L1, UBA1, UBA7, UBAC2, UBE2D1, UBE2G2, UBE2J2, UBE4B, UBXN8, UCP2, UGGT2, ULBP2, ULK2, UPF3A, USB1, USP11, USP18, USP2, UTP14A, VAMP3, VAT1, VCL, VGLL3, VKORC1, VPS13D, WBP1L, WDR72, WDTC1, WHR1, WIPI1, WNK2, WNT10B, WRN, WRNIP1, XDH, YBEY, YPEL1, ZBBX, ZBTB7B, ZFHX2, ZFTRAF1, ZGRF1, ZNF117, ZNF14, ZNF141, ZNF160, ZNF215, ZNF219, ZNF232, ZNF268, ZNF280A, ZNF287, ZNF33B, ZNF350, ZNF43, ZNF449, ZNF462, ZNF467, ZNF503, ZNF519, ZNF580, ZNF594, ZNF692, ZNF737, ZNF738, ZNF793, ZNF799, ZNF891, ZYX

Column: mmc2.xlsx-Table_S3D-Table_S3D_Differentially_expressed_genes_between_high_AAV_producer_cell_lines_AC112_AC230_and_the_parental_AC1P_line_before_transfection
Genes (264): ABCG1, ABHD8, ACSS3, ACTA2, ACVRL1, ADAMTS12, ADGRB1, ADGRB3, AFAP1L1, AGMAT, ALDH1L2, ALS2CL, AMIGO1, AMIGO2, ANGPTL2, ANK1, ANKRD34B, ANXA1, APOBEC3B, APOBEC3C, APOLD1, ARHGEF10L, ARHGEF16, ARMCX4, BACE2, BATF3, BEX1, BEX3, BHLHE41, BMP2, CA2, CCDC125, CCDC149, CCDC184, CCN1, CCND1, CD9, CDH12, CDHR1, CDO1, CERS1, CHST15, CHST6, CITED4, CNPY1, CNTNAP2, COL13A1, COL14A1, COL18A1, COL4A5, COL5A2, COL9A3, COLQ, CRACR2B, CRELD1, CSF1R, CSPG4, CSPG5, CXADR, CYP2S1, CYP4X1, DACH2, DECR1, DEPP1, DLL1, DPP7, DRAXIN, DRD4, ECHDC2, EGR2, ENPP2, EPB41L4A, EPCAM, EPDR1, EPHB1, EPPK1, EPS8L2, EYA2, F12, FAM174B, FAM199X, FANCD2, FANCF, FBN1, FBXL16, FGFR3, FGFR4, FOXO6, FRRS1L, GAL3ST4, GBP2, GFRA1, GFRA2, GHR, GLIS1, GPR153, GPR173, GSDME, GSPT2, GUCY1A1, HAPSTR2, HERPUD1, HMGCS1, HOOK1, HOXB8, HSD11B2, HSDL2, HSPB8, HSPG2, HTRA1, HUWE1, HVCN1, ICAM5, ICOSLG, IFI44L, IGFBP2, IL17D, IL6R, INSIG1, IRF6, IRS2, IRS4, ISM1, ITGB8, JAGN1, JAKMIP1, KCNB2, KCND2, KCNQ2, KLHL9, KRT17, LGALS3, LIN28B, LOXL4, LRP1, LSR, LUM, MAFA, MAGEH1, MAP7D2, MATK, MFAP2, MGST1, MID1, MLH3, MLXIPL, MMP17, MRAP2, MTNR1A, MVB12B, MYO5B, NCBP1, NECTIN4, NFIB, NKAIN2, NKD2, NLRC5, NME5, NMI, NR2E1, NRARP, NTF3, NUP210, NXPH4, OCA2, OLFML2A, OSTN, OXCT1, PAMR1, PAPLN, PAQR5, PARP14, PCDHGB5, PCSK1N, PCSK9, PCYT1B, PDZRN3, PHLDA2, PLAC1, PLAT, PLAU, PNPLA4, POF1B, POFUT4, POLN, PPEF1, PRKACB, PROX1, PRRX1, PRTFDC1, PTGR1, PTPRE, RASL10B, RBM43, RBP7, RDH10, RERG, RIOX1, ROR2, RPS6KA6, RPUSD3, RTN4RL1, RYR1, SAPCD2, SATB1, SDK2, SEMA3F, SEPTIN6, SHISA8, SHOX2, SLC12A8, SLC13A3, SLC16A6, SLC6A3, SLC6A9, SLITRK2, SMIM3, SNAP25, SNAP91, SNCB, SOX11, SOX9, SPIN3, ST6GALNAC6, STMN1, STOM, STXBP5L, SUSD1, SYNM, SYT14, SYT9, TAF7L, TCEAL1, TCEAL3, TCEAL4, TCEAL7, TDRKH, TEX30, TEX9, TFRC, TGFB1I1, TMCO4, TP53I3, TPGS1, TPPP, TRIM22, TRIM32, TRPM4, TSPAN11, TSPAN13, TSPYL4, TST, UAP1L1, UBE2QL1, UNC5B, UNCX, UPK1B, WDR72, WFIKKN1, WNK2, WNT10B, ZNF141, ZNF618, ZNF737
